Paper: PMC11336650
Source: Rummagene, which extracts columns of genes from supplementary tables. Genes are given as human symbols even where the study used another organism, and not in the table's order.

Column: mmc1.xlsx-ST2-Unnamed_7
Genes (5): UNC13A, KIF5A, ERGIC1, MOB3B, C9orf72

Column: mmc1.xlsx-ST3-Unnamed_3
Genes (82): PLCH2, CYP27A1, ATXN3, POU5F1, SAR1B, TNFSF13, RESP18, GABPB2, ZNF142, CAMLG, VARS2, PGAP6, FOS, ATF6B, CTNNA3, GAB2, KCNMB4, NUPR1, GOLGA6L9, HSD11B2, BAG6, RPS6KL1, PLEKHM1, IDUA, ZDHHC6, ELMOD1, EIF4ENIF1, MFAP2, AP3B2, PGS1, ZNF697, NDST2, DIP2A, GPX3, NEK1, CNTF, DHFR2, TAF11, CTBP1, ARL13B, DLG4, ZC2HC1C, GFOD2, RANBP9, LY6G5C, G2E3, MPG, FLOT1, PDZD7, EIF4A1, CTCF, BTBD1, TNFSF12, FNBP1, RNF24, SH3RF1, AXIN1, MTAP, RANBP10, MRPS33, SCFD1, MIS12, SDHB, TMED10, SDHA, C16orf86, DUS2, HLF, PTPRN, TBK1, C9orf72, SLC9A8, COG3, TPP1, CD247, MEF2C, GPS2, NIF3L1, SARM1, SPATA2, USP35, MLF2

Column: mmc1.xlsx-ST3-Unnamed_4
Genes (89): ELMOD1, RPS6KL1, MFAP2, GPS2, NIF3L1, AP3B2, RANBP10, SDHA, MRPS33, SAR1B, ZNF142, NEK1, AXIN1, GABPB2, FLOT1, G2E3, IDUA, CD247, BTBD1, TPP1, NUPR1, RESP18, PSG1, USP35, NDST2, NCR3, MLF2, CNTF, GAB2, SLC9A8, ATF6B, C16orf86, MYO19, MPG, CTBP1, TNFSF12, MEF2C, CTCF, POU5F1, COG3, HLF, PLEKHM1, MTAP, GFOD2, SARM1, PLCH2, PDZD7, CYP27A1, CTNNA3, DIP2A, FOS, ZNHIT3, DHFR2, ZNF697, FNBP1, EIF4ENIF1, ARL13B, DLG4, DHRS11, C9orf72, TMED10, ZC2HC1C, CAMLG, PGS1, PGAP6, MIS12, HSD11B2, BAG6, GOLGA6L9, RANBP9, ATXN3, VARS2, DUS2, TBK1, SDHB, GPX3, SCFD1, SPATA2, EIF4A1, TNFSF13, GGNBP2, KCNMB4, RNF24, LY6G5C, PTPRN, ZDHHC6, SH3RF1, PIGW, TAF11

Column: mmc1.xlsx-ST4-Unnamed_3
Genes (22): PSMB10, SPATA2, GFOD2, GOLGA6L10, LY6G5C, SARM1, RESP18, PIGW, PDZD7, MOBP, CD247, USP35, PTBP2, SAR1B, RANBP10, CAMLG, SCFD1, HDGFL3, G2E3, NDST2, SLC9A8, MYO19

Column: mmc1.xlsx-ST4-Unnamed_4
Genes (25): GOLGA6L10, CAMLG, PDZD7, SCFD1, SAR1B, PSMB10, RANBP10, GGNBP2, RESP18, MYO19, LY6G5C, SLC9A8, SARM1, USP35, G2E3, MOBP, PIGW, CD247, GFOD2, SPATA2, NDST2, DHRS11, PTBP2, HDGFL3, ZNHIT3

Column: mmc1.xlsx-ST5-Unnamed_4; mmc1.xlsx-ST5-Unnamed_5
Genes (6): WIPI2, TMEM175, SARM1, SCFD1, BCS1L, CAMLG

Column: mmc1.xlsx-ST7-Unnamed_1
Genes (25): RAB11A, IL6, KLHL20, HTR6, RFX7, YLPM1, ATXN7L3B, RBM48, TPO, KRIT1, HTR2C, SCN10A, HTR2A, IL7, APP, ZNF652, RCBTB1, AR, DRD2, HSD11B2, KCNH2, DMP1, KITLG, PICALM, KTN1
